Paper: PMC9133447
Source: Rummagene, which extracts columns of genes from supplementary tables. Genes are given as human symbols even where the study used another organism, and not in the table's order.

Column: Data_Sheet_6.CSV--symbol
Caption: of 169 significantly robust DEGs were determined including 98 upregulated and 71 downregulated genes (**Supplementary Table 5**)  Click here for additional data file
Genes (162): ACSS2 ADORA3 AIRE ALG1 ANO1 ANTXR1 AQP9 ARF5 BMP5 BMP6 C1QTNF7 C1R C1orf54 CANX CCL5 CD163 CD69 CHL1 CLEC3B CLIC3 CLPTM1L CNNM3 COPB1 COPS2 CSF3R CTSE CTSF CUL3 CXCL10 CXCL9 CYB561D2 DEPP1 DLL4 DNAL4 DPYSL3 EBP ECM2 EDN1 EIF5B EMD ENO1 ENPP2 EPRS1 EPS8 ETS1 ETV5 FADS1 FAH FNDC1 FRAS1 FREM1 FZD7 GABBR1 GALNT1 GAS6 GBP5 GFRA1 GGTA1 GNPDA1 GPC3 GPR146 GZMB HBA2 HBB HOMEZ HOXA6 IARS1 IDH1 IFI44L IGSF3 IL17RE IL7R IMP3 ITK LEFTY2 LSS LTBP1 LTBP4 MALL MAOB MCOLN3 MED23 MFAP4 MGAM MGST1 MME MORF4L2 NFKBIL1 NLRP12 NOTCH4 NQO1 NRBP2 NRTN NSRP1 NXF3 OPA1 PAPOLA PDCD4 PDE3A PDE7B PDE8B PDLIM3 PGD PHLDA1 PICALM POLR2B PRDM1 PRRT2 PTGDS RAB35 RANBP6 RANGRF RAP1GAP RARRES2 RGS1 RGS5 RHOJ RNASE2 RSL1D1 S100A9 SCRN2 SEMA5A SFRP2 SGIP1 SHMT2 SIGLEC9 SLC43A3 SLC45A4 SLC4A1AP SLC61A1 SNRPA1 SOBP SOCS2 SPHK2 SRFBP1 SRXN1 SSPN STARD3 STAT4 STOM SUPT16H TALDO1 TBXAS1 TIE1 TIMP4 TKT TLR1 TNFAIP3 TP53INP1 TPR TXNRD1 USP16 USP6 UVSSA VSIG2 WFS1 XAF1 XPOT ZBTB20 ZBTB4 ZC3H15 ZNF524

Column: Data_Sheet_3.CSV--symbol
Caption: were 963 DEGs in the GSE48149 dataset, including 552 upregulated and 411 downregulated genes (**Supplementary Table 2**)  Click here for additional data file
Genes (894): A2M AARS1 ABCB6 ABHD11 ACACB ACKR3 ACP3 ACRBP ACSM3 ACSS2 ACY1 ADAP2 ADCY1 ADGRE2 ADGRG6 ADIRF ADORA3 ADRB2 AFAP1L2 AGO2 AGPAT2 AHCY AHSP AIF1L AIMP2 AIRE AKNA AKR1C2 ALAS2 ALDH1A1 ALDH1L1 ALG1 ALG3 ALKBH2 ALOX12 ALPL AMT ANKRA2 ANKRD10 ANKRD22 ANKRD37 ANO1 ANTXR1 AOX1 AP5S1 APEX1 APLNR APOLD1 APRT AQP5 ARHGAP21 ARHGAP33 ARHGEF3 ARID5B ARPC1B ARRDC2 ASB9 ASF1A ASGR1 ASGR2 ASNS ASS1 ATIC ATP6V0D1 AVPI1 AZGP1 B2M B3GALT6 B4GALT1 BATF2 BCAT2 BCHE BCOR BCR BEX1 BIRC2 BIRC3 BMP5 BMP6 BOLA2 BST2 BTG2 BTK BTN3A2 BTN3A3 C1QBP C1QTNF7 C1R C1orf116 C1orf53 C1orf54 C7 C9orf152 CA2 CABCOCO1 CALD1 CALU CANX CAVIN2 CBLB CBLN3 CBS CCBE1 CCDC3 CCDC51 CCL22 CCL23 CCL3 CCL3L1 CCL3L3 CCL4L1 CCL5 CCN4 CCN5 CCNYL1 CCR1 CCR7 CD163 CD1D CD247 CD300LG CD320 CD33 CD5 CD59 CD6 CD69 CD7 CD72 CD8A CDAN1 CDC123 CDC14B CDC25B CDH11 CDH15 CDH2 CDH5 CDK2AP2 CDK6 CDKN1A CDKN1B CDKN1C CDKN2B CEBPA CEBPD CETP CFAP418 CFLAR CHD1 CHST13 CHSY1 CITED2 CKAP4 CLC CLDND2 CLEC1A CLEC3B CLEC5A CLK1 CLN3 CLPTM1L CMTM5 CNKSR3 CNST COA7 COL13A1 COL18A1 COL5A1 COL9A2 CPE CRCP CRIP1 CSAD CSF2 CSF3 CSF3R CSPG5 CSRNP1 CTLA4 CTNNAL1 CTSE CTSF CTSG CTSO CTSV CTSW CX3CL1 CXCL10 CXCL12 CXCL2 CXCL9 CXCR2 CYB561D2 CYGB CYP4X1 CYTH4 DAAM1 DACH1 DAPP1 DCXR DDX27 DENND2A DENR DEPP1 DGCR6 DHCR7 DIPK1B DMC1 DNAAF1 DNASE1L1 DOLK DOLPP1 DPM2 DPP3 DPYSL3 DTWD2 DUOX1 DUSP2 DUSP26 DUSP5 EBP ECM2 EDN1 EDNRA EFHC1 EFHC2 EGFL6 EHF EIF2AK2 EIF3I EIF4EBP1 ELF5 ENO1 ENPP2 ENTREP1 EOMES EPDR1 EPHX2 EPOR EPRS1 EPSTI1 ERF ERRFI1 ETS1 ETV5 EXOSC4 EXOSC5 F5 F8A1 FADS1 FADS2 FAH FAM174C FAM184A FAM217B FAM241B FASN FASTKD3 FBXO2 FGFBP1 FGFR3 FGG FGL1 FHL1 FICD FKTN FLNC FLT3 FMO2 FNDC1 FOXA2 FRAS1 FREM1 FRMD4A FST FUT3 FXYD1 GALE GALNT15 GAPDH GASK1B GATA2 GBGT1 GBP1 GBP2 GBP4 GBP5 GCAT GDF15 GEM GGT1 GGT5 GGTLC2 GHRL GLT8D2 GMFG GMPPA GMPPB GNLY GNMT GNPDA1 GOLGA8A GOLGA8B GOLGB1 GOLT1A GP9 GPAA1 GPATCH4 GPBAR1 GPC3 GPI GPR183 GPRIN2 GPX2 GRK5 GSTA4 GSTM5 GZMB GZMH H1-0 H1-10 H2BC12L H3C10 HACD1 HAPLN3 HAUS2 HBA2 HBB HBD HBG1 HBG2 HBM HBP1 HBQ1 HCLS1 HDC HELZ2 HES6 HIGD1B HIPK2 HKDC1 HLA-DPB1 HLA-F HM13 HMBS HMGCS1 HMOX1 HNRNPDL HS3ST2 HSD17B10 HSD17B14 HSPA1A HSPA2 HSPB6 HSPB8 HYOU1 IARS1 ICOS ID3 IDH1 IDO1 IER5L IFI44 IFI44L IFIH1 IFNG IFRD2 IFT74 IGFBP3 IGLL1 IKBKE IL10 IL11RA IL13RA2 IL17RA IL18R1 IL1B IL20RA IL32 IL7R IMP3 IMP4 IMPDH2 INHBB INIP IPO4 IRAK1 IRF1 ISG20 ITGA2B ITGA8 ITGB7 ITK ITM2C ITPRIP JAM2 KANSL1 KCNA5 KCNK3 KCNN2 KCTD10 KCTD14 KCTD3 KDELR2 KDM6B KIAA1217 KIR2DL3 KIR2DS5 KIR3DL1 KIR3DL2 KIR3DL3 KL KLF13 KLF9 KLHL21 KLRB1 KRT10 KRT13 KRT19 KRT4 KRT6A KTI12 LACTB2 LAG3 LAMA2 LAMB2 LAMP5 LAT LCN6 LCOR LDHA LDLRAD3 LEFTY2 LEP LEPR LEPROTL1 LGALSL LHX6 LIFR LILRA2 LILRB1 LILRB5 LLGL2 LMO3 LMO4 LONRF1 LPL LRATD2 LRIG1 LRP2 LRP8 LRRC17 LRRC25 LRRC31 LRRC36 LRRC46 LSS LTB LTBP4 LUC7L3 LY6G6D LYRM2 M6PR MANF MAOB MAP3K6 MAPK13 MAPK8IP1 MAPKAPK3 MB21D2 MCM8 MCMDC2 MCOLN3 MDK MFAP4 MGMT MGST1 MIIP MLEC MLKL MLX MMACHC MME MMP24 MNS1 MOB3C MOCOS MPV17L2 MPZL1 MRAS MRPL12 MRPL14 MRTO4 MSX1 MT1E MT1F MTARC1 MTFP1 MTURN MVK MX1 MX2 MYDGF MYH10 MYH11 MYO5C MYO7A MYOM1 MYOZ1 N4BP2 N4BP2L1 NAB1 NABP2 NBL1 NBPF20 NBPF9 NCALD NCF4 NCKAP1 NCKAP5 NDC1 NEDD9 NEK6 NELL2 NES NEU1 NFE2L2 NFIA NFKB2 NFS1 NKG7 NLRP12 NLRP3 NLRP8 NME1 NME6 NOCT NOL12 NOTCH4 NPL NPM3 NQO1 NR1H3 NR4A2 NREP NRGN NRROS NSDHL NT5DC2 NTNG1 NTRK2 NUDT16 NUPR1 NXF3 NXPH3 OAS2 ODC1 OGA OGN OPLAH P3H4 PAFAH1B3 PAFAH2 PAG1 PAICS PAMR1 PARP14 PBX2 PCCB PCK2 PCMTD1 PDCD4 PDE4B PDE5A PDE7B PDE8B PDIA6 PDK4 PDLIM3 PDPN PEBP1 PELI1 PFKFB2 PFKFB4 PGD PGM5 PHF13 PHGDH PHIP PHLDA1 PI3 PIEZO2 PIK3C2B PIM2 PIP PKD2 PKN2 PLA2G2A PLA2G2D PLA2G3 PLA2G4C PLAAT2 PLAAT4 PLAC9 PLCE1 PLCH2 PLEK PLEKHH2 PLN PLPP3 PLPPR4 PLXDC2 PMM2 PNKD PNN PNPLA7 PNPT1 POLR2L POLR3B PON2 PPBP PPFIBP1 PPIL1 PPM1D PPP1R10 PRDM1 PRDX1 PRF1 PRICKLE2 PRODH PROK2 PRR15L PRRT2 PRSS16 PSAT1 PSMD7 PTAFR PTBP2 PTGDS PTGER4 PTGES2 PTP4A3 PTPRD PTPRE PUSL1 PXMP2 PYHIN1 RAB32 RAB3IL1 RAB40B RAB8B RALGAPA1 RAMAC RAMP2 RARRES1 RARRES2 RASIP1 RAVER2 RAX2 RBM25 RBM33 RBP1 RBPMS2 REM1 RFTN1 RFTN2 RGS1 RGS2 RGS5 RHBDD3 RHOB RHOJ RIMKLA RNASE2 RNASE3 RND1 RNF115 RNF150 RNF213 ROBO2 ROBO3 RORB ROS1 RP2 RPL29 RPL34 RPL37A RPL6 RPLP0 RPP25 RPS7 RPSA RRP9 RRS1 RSAD2 RSL1D1 RSRC2 RSRP1 RUNX3 RYR2 SAMD9L SBNO2 SC5D SCD SCEL SCGB1A1 SCNN1A SDF2L1 SDS SEC23B SEMA5A SERINC1 SERPINA3 SERPINB8 SERPINF2 SERPINH1 SETBP1 SFN SFRP2 SFT2D3 SFTA2 SFTPB SFXN2 SGCG SGIP1 SH2D1B SH3D19 SH3RF1 SH3RF2 SHMT1 SHMT2 SIGLEC10 SIGLEC9 SIPA1L2 SKAP1 SLA2 SLC15A2 SLC1A4 SLC22A17 SLC22A23 SLC25A22 SLC25A24 SLC25A28 SLC25A29 SLC25A5 SLC29A2 SLC33A2 SLC35B1 SLC35C1 SLC38A2 SLC3A2 SLC43A3 SLC44A4 SLC5A6 SLC61A1 SLC7A1 SLCO4C1 SLIT3 SMARCA2 SMPDL3B SNAP29 SNTB1 SNX8 SOCS1 SOCS2 SOX17 SOX9 SPHK2 SPOCK1 SPON1 SPON2 SPSB2 SQLE SREBF1 SRM SRPRB SRPX2 SRXN1 SSPN ST3GAL5 STAB1 STAB2 STARD8 STAT1 STAT4 STC1 STXBP6 SURF4 SYNE3 SYTL3 TACC2 TAF1D TAL1 TALDO1 TAP1 TBC1D9 TBCC TBL2 TBXAS1 TCEAL2 TCF21 TCF4 TCF7L2 TCIM TCN2 TENT5B TENT5C TF THBS3 THOC3 TIE1 TIMP1 TIMP4 TIPARP TKT TLCD1 TLN2 TLR8 TM4SF4 TM7SF2 TMED10 TMEM108 TMEM267 TMEM41A TMEM47 TMEM69 TMEM74B TMEM88 TMEM91 TMEM97 TMT1B TNFAIP3 TNFRSF11B TNFSF13B TNIP3 TP53I11 TP53I3 TP53INP1 TPPP3 TRAF7 TRIB3 TRIM2 TSC22D2 TSPAN18 TSPAN33 TSPAN9 TSPOAP1 TST TTC21A TTPAL TUBA1C TUBG1 TWNK TXNDC5 TXNIP TXNRD1 UAP1L1 UBA7 UBASH3B UBD UCHL1 UCHL3 UGCG UQCC2 USP47 USP49 VANGL2 VCAM1 VEPH1 VPS25 WARS1 WDR12 WDR27 WWC1 XAF1 XPOT XRN1 YAP1 YARS1 ZBTB20 ZDHHC11 ZDHHC14 ZFP36 ZHX2 ZNF189 ZNF217 ZNF223 ZNF239 ZNF423 ZNF430 ZNF514 ZNF682 ZNF83

Column: Data_Sheet_4.CSV--symbol
Caption: DEGs were screened from the GSE53408 dataset including 858 upregulated and 704 downregulated genes (**Supplementary Table 3**)  Click here for additional data file
Genes (1424): AAMP ABCE1 ABHD14A ABHD16A ABHD17A ABRAXAS2 ACBD3 ACE ACKR4 ACOT1 ACOT8 ACSL1 ACSL4 ACSM3 ACVRL1 ADAM10 ADAM9 ADAMTS8 ADAMTS9 ADAMTSL2 ADARB1 ADCY4 ADCY9 ADGRA2 ADGRF1 ADGRL4 ADIRF ADORA2A ADRA1A ADRA1B ADRB1 AEBP1 AGER AGL AGPAT1 AGPS AGR2 AGRN AGTRAP AHCTF1 AHCYL1 AHI1 AIDA AJAP1 AK1 AKAP9 ALAS2 ALDH1L2 ALDH3B1 ALS2CL AMD1 ANG ANGPT2 ANK2 ANKIB1 ANKRD12 ANKRD22 ANKRD28 ANKRD36 ANKRD36B ANKRD36C ANKRD50 ANLN ANO1 AOC3 AP3B1 APBB1 APBB3 APH1A API5 AQP9 ARAP3 AREG ARF5 ARG1 ARHGAP11A ARHGAP21 ARHGAP45 ARHGEF25 ARHGEF37 ARID4A ARID5A ARID5B ARL2 ARMC7 ARMC8 ARRB1 ARRDC1 ARRDC2 ASCC3 ASPM ATF6 ATOH8 ATP13A3 ATP2B1 ATP6V0B ATP6V1A ATP6V1C1 ATP6V1D ATP6V1F ATR ATRAID ATRX AZI2 B3GAT3 B3GNT5 BACC1 BACH1 BATF2 BAZ1A BBX BCAM BCAT1 BCL6B BCLAF1 BDP1 BEX5 BIRC3 BIRC6 BLOC1S1 BLTP1 BLZF1 BMAL2 BOD1L1 BRCC3 BRIP1 BROX BST2 BTBD2 BTNL9 BUB1 BZW1 C10orf67 C11orf71 C12orf57 C12orf75 C15orf61 C19orf33 C1QTNF5 C1orf198 C3 C5 C6orf136 CA1 CA4 CACNG4 CACYBP CALD1 CALM3 CALU CAMK2N1 CAND1 CANX CAPRIN1 CAPS CARHSP1 CASK CASKIN2 CASP12 CAST CASZ1 CAVIN1 CAVIN3 CBX7 CCDC102B CCDC141 CCDC144A CCDC17 CCDC18 CCDC186 CCDC47 CCDC59 CCDC88A CCL14 CCL5 CCM2L CCN5 CCNB2 CCP110 CCT2 CCT5 CCT6A CD163 CD1E CD22 CD247 CD27 CD38 CD3D CD3E CD52 CD82 CD8A CDC34 CDC42BPA CDC5L CDC6 CDH5 CDIPT CDK1 CDKN2A CDPF1 CELSR1 CENPE CENPF CENPU CEP170 CEP290 CEP295 CEP350 CEP55 CERS4 CFAP107 CFAP157 CFAP276 CFAP97 CFB CFH CFHR1 CFI CFTR CHCHD2 CHD1 CHD2 CHD9 CHEK1 CHORDC1 CHTF8 CHUK CIMAP1B CKAP2 CKAP5 CLDN1 CLDN10 CLDN5 CLEC14A CLEC3B CLIC3 CLINT1 CLIP1 CLN3 CLOCK CLTC CMTM8 CNNM3 CNNM4 CNOT1 CNPPD1 COL14A1 COL1A1 COL3A1 COL6A3 COPA COPB1 COPB2 COPS2 COPS4 CORO1A CORO2B COX4I2 COX5B COX6B1 COX7A1 COX8A CP CPAMD8 CPD CPNE2 CR1 CRIP1 CRIP2 CRTAC1 CRTC2 CRYBG3 CSDE1 CSE1L CST5 CST6 CST7 CTDSP1 CTNNB1 CTNND2 CTR9 CTSE CTSF CTSL CTSW CUL3 CWC22 CX3CL1 CX3CR1 CXCL8 CYBB CYGB CYP2F1 CYSTM1 DACH1 DAG1 DAPK2 DCAKD DCLK1 DCTN3 DDR1 DDX1 DDX10 DDX18 DDX21 DDX3X DDX5 DDX52 DDX60L DEK DENND2A DEPDC1 DEPP1 DEXI DHX15 DHX29 DHX36 DHX9 DIAPH2 DICER1 DIPK1B DIS3 DLD DLGAP5 DLL1 DLL4 DMTF1 DMTN DMXL2 DNAJC10 DNAJC13 DNAJC2 DNAJC21 DNAJC3 DNAL4 DNASE1L3 DNM1L DNTTIP2 DOCK10 DOCK11 DOCK6 DOK2 DPP4 DPP6 DPT DPYD DSG2 DST DUSP8 DXO EBNA1BP2 ECHDC1 ECPAS ECRG4 ECT2 EDN1 EEA1 EFCC1 EFEMP2 EFNB1 EFR3B EGFL7 EHD3 EHF EIF1AX EIF2A EIF2AK2 EIF2S1 EIF2S2 EIF3A EIF3M EIF4B EIF5 EIF5B ELF1 ELN ELOVL1 EMD EML4 EMP1 ENTREP1 EPC2 EPHA4 EPN2 EPRS1 EPS8 ERBB2 ERBIN ERCC6L2 ERGIC2 ESAM ESCO2 ESF1 EXOC1 EXOC5 F10 F13A1 FADS3 FAM107A FAM111B FAM133B FAM135A FAM162B FAM167A FAM167B FAM171B FAM174A FAM174B FAM89B FAM91A1 FANCI FAP FARSB FAT1 FAXDC2 FBN1 FBXO30 FCER1A FCHO2 FCN3 FER FERRY3 FEZ1 FGF14 FGF18 FGF7 FGFBP2 FGFR4 FIBIN FKBP14 FLYWCH2 FMO1 FMO3 FN3K FNBP1L FNIP1 FOLR1 FOXA1 FOXF1 FOXF2 FOXJ1 FRK FRMD4B FRS2 FRS3 FSCN1 FSTL1 FSTL3 FUOM FXR1 FXYD1 FXYD3 FXYD6 FYB2 FZD1 FZD8 G3BP1 G6PC3 GALNT1 GALNT13 GALNT17 GAS6 GASK1B GATA2 GATA3 GBE1 GBP1 GCC2 GDF10 GDI2 GDPD3 GEN1 GFPT1 GGNBP2 GGTLC1 GIMAP6 GJA4 GJA5 GK GMPS GNA11 GNA14 GNG11 GNG7 GNL2 GNL3 GNLY GOLGA4 GOLGA5 GOLGB1 GOLIM4 GOLM1 GPER1 GPIHBP1 GPM6A GPM6B GPR146 GPR15 GPR157 GPRIN2 GPSM3 GPX8 GRAMD2A GRAP GRAPL GRIA1 GRIK4 GRK5 GSTM5 GSTP1 GTF3C3 GZMA GZMB GZMK H1-10 H1-2 H2AC15 H2AC19 H2AC20 H2AC21 H2AC6 H2AC8 H2BC21 H2BC9 H3C11 H3C4 H4C3 H4C5 HACD3 HAGH HCST HDC HEATR1 HECTD1 HES1 HEY1 HEY2 HEYL HIF1A HIF3A HIGD1B HIGD2A HILPDA HINT2 HIPK3 HIVEP1 HLA-DMA HLA-DMB HLA-DOA HLA-DQA2 HLA-DQB1 HLA-DQB2 HLA-DRB5 HLA-E HLTF HLX HMGCR HMGCS2 HMMR HNRNPA1 HNRNPA2B1 HNRNPA3 HOOK1 HOOK3 HOXA2 HOXA4 HOXA5 HOXA6 HOXA7 HOXB2 HP HPCAL1 HPGD HSD17B4 HSP90AA1 HSP90AB1 HSP90B1 HSPA12B HSPA13 HSPA4 HSPA4L HSPA5 HSPA8 HSPA9 HSPD1 HSPH1 HTR3C HYAL1 HYAL2 HYI IARS1 IBTK ICAM2 ICE1 ID1 IDE IDH1 IFI16 IFI27 IFI6 IGF1 IGSF8 IL11RA IL13RA2 IL1R1 IL2RB IL32 IL6ST IMPA1 INF2 ING4 INMT IPO5 IPO7 IQGAP1 IQGAP2 IRAK3 IREB2 IRF2BP2 IRF2BPL IRF9 IRS1 IRX2 ISLR ITGA2 ITGA3 ITGAL ITGAV ITGB4 ITGB6 ITIH5 ITLN2 ITM2A ITPR2 IVNS1ABP IWS1 JAK1 JAM2 JCAD JMJD1C JUND JUP KANK2 KANK3 KCNK17 KCNK3 KCNMB4 KDELR1 KIF11 KIF15 KIF18A KIF20A KIF20B KIF21A KIF23 KIF5B KIR3DL3 KL KLF15 KLHL4 KLK10 KLK11 KLRF1 KNL1 KPNA2 KPNA3 KPNA4 KPNB1 KRR1 KRT7 KTN1 KYNU LAMA2 LAMC3 LAMTOR1 LARP7 LARS1 LBH LCP1 LDB1 LDHB LDLRAD1 LGR5 LIAT1 LIMA1 LIMS2 LMAN1 LPAR3 LRATD1 LRP10 LRP2 LRP4 LRPPRC LRRC32 LRRC46 LRRC59 LRRCC1 LRRFIP1 LRRK2 LRRN4 LRRTM4 LSG1 LST1 LTBP2 LTBP3 LTBP4 LTC4S LTV1 LY6E LYRM2 LYRM9 LYSMD3 MACC1 MAL MAN1C1 MANBAL MAP1B MAP4K2 MAP7D3 MAPK3 MAPK4 MAPK6 MAPRE3 MATN3 MCM8 MCTP1 MDGA1 MDK MDM2 ME1 MECOM MELK MET METAP2 METRNL METTL26 MFAP4 MFGE8 MFNG MGAT3 MIA3 MICA MIDEAS MIF4GD MINDY1 MINDY4 MIS12 MIS18BP1 MKI67 MKNK2 MLLT6 MMP1 MMP28 MMP8 MMRN2 MND1 MORC4 MORF4L2 MORN5 MOSPD2 MPDZ MRC1 MRI1 MRPL11 MRPL21 MRPL34 MRPL43 MS4A15 MTDH MTHFD2 MTMR2 MTREX MTUS1 MUC15 MUC5B MVB12B MXRA7 MYCBP2 MYG1 MYO15B MYO1B MYO5A MYOF MYOZ1 MYRF MYSM1 NAA15 NAA50 NAMPT NAP1L1 NAPG NARS1 NBL1 NBN NBPF10 NBPF8 NBPF9 NCAPG NCKAP1 NCOA4 NCR3LG1 NDRG2 NDRG4 NDST1 NDUFA2 NDUFA3 NDUFA7 NDUFS7 NEXN NFE2L2 NHERF2 NIPBL NKD1 NKD2 NKG7 NKX2-1 NMUR1 NOC3L NOL8 NOP10 NOP58 NOS1 NOTCH4 NR1D2 NR1H2 NR2F2 NRDC NRG3 NRIP1 NRM NRN1 NSF NSRP1 NTNG1 NUCB2 NUCLEOLIN NUDT14 NUF2 NUP88 NUSAP1 NXF3 NXN NYNRIN ODF2L OLFM2 OPA1 ORAI3 OSBPL8 OTUB1 PABIR3 PAK1IP1 PALD1 PAPOLA PARP14 PARP4 PATZ1 PAXX PBDC1 PBK PBRM1 PCBP4 PCDHB5 PCDHB9 PCED1B PCF11 PCGF2 PCM1 PDE1A PDGFA PDGFB PDGFD PDIA3 PDIA6 PDLIM2 PDZK1IP1 PEAR1 PELI1 PEMT PEX39 PGAP2 PGGHG PGM3 PHF1 PHF20L1 PHF3 PHIP PI15 PIBF1 PIERCE1 PIGQ PIGU PIGZ PIK3C2A PIK3C2B PIK3IP1 PIN1 PITPNM2 PJA2 PKDCC PKIG PKN1 PKNOX2 PLA2G2A PLA2G4A PLA2G5 PLAC8 PLAC9 PLEKHB1 PLIN2 PLK4 PLLP PLOD2 PLS1 PLS3 PLSCR3 PMPCB PNN PNPLA8 PNRC2 POLK POLR2B POLR2F POLR2J3 POSTN PPIL6 PPIP5K2 PPP1R11 PPP1R12A PPP1R13L PPP1R14A PPP2R5B PPP4R2 PPT1 PPT2 PRC1 PRDX5 PRELP PRF1 PRKD2 PRPF40A PRR15L PRR5L PRSS8 PRUNE1 PSENEN PSMB9 PSMD1 PSMD14 PSME4 PTCH1 PTCH2 PTGIR PTGS2 PTMS PTPN11 PTPN13 PTPRCAP PTRHD1 PUM3 PWP1 PXMP4 PXN PYROXD1 QSER1 R3HCC1L RAB17 RAB1A RAB1B RAB25 RAB27B RAB35 RAB5B RAB7A RABAC1 RABEP1 RABL2B RABL3 RAC2 RAD21 RAD50 RAI14 RAMP2 RAMP3 RANBP2 RANBP6 RAPGEF6 RARA RARRES2 RASEF RASIP1 RASL12 RB1CC1 RBBP8 RBCK1 RBM25 RBM39 RBMS2 RBP2 RBPJ RDX RECQL REX1BD RFC1 RGCC RGL2 RGN RGPD1 RGS9 RHBDD2 RHBDF1 RIOK1 RIOK2 RLIM RNF122 RNF167 RNF182 RNF19A RNF26 RNF5 RNF6 ROBO2 ROBO4 ROCK1 ROCK2 ROGDI ROMO1 ROPN1L RORC ROS1 RPAP3 RPGRIP1L RPL18A RPP21 RPS6KA3 RRAS RRM1 RSL1D1 RSPO3 RSRC1 RTKN2 RTL8A RXFP1 RXRB RXRG S100A16 S100A3 S100A4 S1PR1 SACM1L SAMD9 SAMD9L SAMSN1 SBNO1 SCAF11 SCAMP2 SCAMP3 SCARA3 SCARB1 SCD5 SCGB3A1 SCN4B SCNN1B SCNN1G SCUBE1 SCYL2 SDAD1 SDC1 SDC3 SDR39U1 SEC14L4 SEC24D SEC63 SECISBP2L SECTM1 SEL1L SELENOM SELPLG SEMA3B SEMA3G SEMA5A SEMA6A SERPINE2 SERTM1 SETX SF3A3 SF3B1 SFTA2 SGCA SGCG SGO2 SH2B1 SH2D1B SH2D3C SHANK3 SHC2 SHISA3 SHLD2 SHOC2 SIGIRR SIPA1L3 SKIC3 SLC15A3 SLC16A1 SLC16A12 SLC16A7 SLC1A3 SLC22A17 SLC29A1 SLC35E2B SLC38A1 SLC38A5 SLC39A13 SLC41A2 SLC44A2 SLC4A1AP SLC51B SLC5A1 SLC5A8 SLC5A9 SLC61A1 SLC6A14 SLC6A16 SLC6A4 SLC75A1 SLC7A11 SLC7A2 SLC9B1 SLCO1A2 SLCO2A1 SLIT2 SLK SLMAP SLTM SLU7 SMAD6 SMAD7 SMARCA5 SMARCAD1 SMARCD2 SMC2 SMC3 SMC4 SMC5 SMC6 SMU1 SNX2 SNX22 SNX33 SOCS4 SOSTDC1 SOX13 SOX17 SOX7 SP100 SPAG9 SPARCL1 SPART SPDL1 SPINT2 SPN SPOCK2 SPP1 SRBD1 SREK1 SRFBP1 SRP72 SRPK1 SRSF11 SSB SSBP3 SSH3 SSR1 SSTR1 ST6GALNAC2 ST6GALNAC5 ST6GALNAC6 ST8SIA6 STAG2 STARD10 STARD3 STARD8 STEAP1 STK26 STK38L STPG1 SUCLA2 SULF1 SULT1A1 SULT1A2 SULT1C4 SULT2B1 SUPT16H SUSD2 SVBP SWAP70 SYDE1 SYNCRIP SYNE2 SYNPO SYT17 TACR3 TAF1C TANK TAOK3 TAP1 TARS1 TASOR2 TAX1BP1 TBC1D15 TBC1D17 TBCB TBK1 TBX2 TBX3 TBX4 TBX5 TCAF2 TCF21 TCP1 TDO2 TDRD10 TEAD2 TECR TEX261 TFEC TFRC THAP7 THBD THOC2 TIE1 TIMM17B TIMP2 TIMP3 TIPARP TLE2 TLE5 TLR2 TMCO6 TMEM100 TMEM108 TMEM109 TMEM119 TMEM120A TMEM120B TMEM125 TMEM130 TMEM140 TMEM141 TMEM147 TMEM175 TMEM176A TMEM178A TMEM179B TMEM204 TMEM205 TMEM216 TMEM219 TMEM222 TMEM229B TMEM231 TMEM255A TMEM258 TMEM37 TMEM53 TMEM74B TMEM80 TMEM87A TMEM8B TMF1 TMSB15A TMT1A TNC TNFRSF14 TNFSF13 TNNC1 TNPO1 TNS1 TNS3 TOP1 TOP2A TOP2B TOPBP1 TPCN1 TPP2 TPPP TPR TPRA1 TPSAB1 TPX2 TRAPPC6A TRIB2 TRIL TRIM39-RPP21 TRIP11 TRIP12 TRMT112 TRPM4 TSHZ2 TSLIG3A TSLIG3C TSPAN1 TSPAN18 TSPAN4 TSPAN7 TSPAN8 TSPAN9 TSPO TTC21B TTC3 TTK TTN TUBG2 TUT7 TWF1 TXLNG TXNRD1 U2SURP UAP1 UBA6 UBA7 UBR5 UBXN4 UFL1 UGDH UGGT1 UGP2 UNC13D UPF2 UPK3B UQCRC2 URM1 USO1 USP15 USP16 USP25 USP32 USP34 USP47 USP8 USP9X UTP20 UTRN VAMP2 VAMP5 VANGL2 VAT1 VCAM1 VCAN VEGFD VEPH1 VGLL1 VIPR1 VKORC1 VMA22 VPS13C VPS28 VPS41 VPS45 VPS72 VRK2 VSIG1 VSIG2 VSIR VWA3A WASHC1 WASHC4 WASHC5 WBP1 WBP2 WDHD1 WDR3 WDR36 WDR43 WDR75 WDR83OS WFDC1 WFS1 WNT3A WNT7A WRN XCL1 XCL2 XRCC1 XRN1 YIPF3 YME1L1 YPEL3 YTHDF3 ZBTB38 ZBTB4 ZC3H11A ZC3H13 ZC3H15 ZDHHC1 ZDHHC14 ZEB1 ZFAND1 ZFX ZNF117 ZNF146 ZNF148 ZNF208 ZNF267 ZNF28 ZNF292 ZNF33A ZNF358 ZNF362 ZNF429 ZNF443 ZNF503 ZNF525 ZNF654 ZNF675 ZNF721 ZNF724 ZNF791 ZNF799 ZNF841 ZNF845 ZNF91 ZZZ3

Column: Data_Sheet_2.CSV--symbol
Caption: 501 DEGs including 235 upregulated and 266 downregulated genes were selected in GSE117261 dataset (**Supplementary Table 1**)  Click here for additional data file
Genes (453): ABCA8 ABCC9 ABCG2 ACADL ACAT2 ACE2 ACOXL ACP3 ACSS2 ADAMTS2 ADAP2 ADGRE2 ADGRF1 ADGRG1 ADGRG3 ADM ADORA3 ADRA1A AFF2 AGBL1 AGTR1 AKR1C2 AKR1C3 ANGPT2 ANGPTL2 ANKRD1 ANKRD29 ANKRD36C ANO1 ANPEP ANTXR1 APBB1IP APLN APLNR APOD AQP9 ARG1 ARRB2 ART4 ASPN ATAD2 BASP1 BCAT1 BCHE BICC1 BMP1 BMP5 BMP6 BPIFA1 BPIFB1 BRINP1 BTG2 BTN3A1 C16orf89 C1QTNF7 C1R C1orf54 C3AR1 C5AR1 CA2 CAMK4 CAPG CBS CCDC80 CCL20 CCL21 CCL5 CCN2 CCN5 CCR1 CCR2 CD14 CD163 CD177 CD180 CD1C CD300E CD5L CD69 CD96 CDC25B CDO1 CEACAM6 CFB CFD CHI3L2 CHIT1 CHL1 CLEC3B CLEC5A CLEC7A CLIC3 CNKSR3 CNN1 CNTN1 COL14A1 COL6A6 COLEC10 CPA3 CPB2 CPE CR1 CSF3R CT45A5 CTSE CTSF CTSL CXCL12 CXCL8 CXCL9 CXCR1 CXCR2 CXCR4 CYBB CYP1B1 CYTH4 DCBLD1 DEFA1B DEPP1 DHCR7 DPT DPYSL3 DSEL DYSF EBP ECM2 EDN1 EDNRA EGR1 EID3 ELF5 ENO1 ENPP2 ENTREP1 EPHA3 EPSTI1 ERAP2 ERRFI1 ESM1 ESYT3 ETV5 EVI2B EYA4 F11 F2R FABP4 FABP5 FADS1 FADS2 FAH FAM13C FASN FAT3 FCER1G FCN3 FGFR2 FGR FOS FPR1 FPR3 FRAS1 FREM1 FRZB FZD7 G6PD GBP5 GCA GEM GFRA1 GGTA1 GLDN GLT1D1 GLT8D2 GNPDA1 GPC3 GPNMB GPR174 GXYLT2 GZMA GZMK H1-0 HAS2 HBA2 HBB HCK HCLS1 HDC HIVEP2 HK3 HLA-DOA HLA-DPB1 HLA-DQA1 HLF HMCN1 HMGCS1 HMOX1 HPGDS HPR HYOU1 ID4 IDH1 IDO1 IFI27 IFI44L IGF1 IGFBP3 IGFBP7 IGSF6 IKZF3 IL17RA IL18RAP IL1R2 INHBA INSR ITGA2 ITGA9 ITGAM ITGAX ITGB2 ITGBL1 ITK ITM2A JUN KCNA3 KCNE1 KIT KLRB1 KLRC4-KLRK1 KLRG1 KRT4 LAIR1 LAMA3 LCN2 LGALSL LILRA1 LILRA2 LILRA3 LILRA5 LILRB1 LILRB2 LILRB3 LILRB4 LONRF2 LPL LRP4 LRRC25 LRRC32 LRRC36 LRRN4 LSS LTBP1 LTBP2 LTBP4 LTF LUM LYN LYVE1 MALL MAOB MATN2 MCOLN3 ME1 MEGF9 MFAP2 MFAP4 MFGE8 MGAM MGST1 MME MMP8 MMP9 MNDA MPEG1 MPP1 MS4A15 MS4A2 MS4A4A MSLN MSMB MSRB1 MT-ND2 MUC21 MUC4 MUC5B MXD1 MXRA5 MYBL1 MYH10 MYO1F NABP1 NAIP NCF2 NCF4 NCKAP5 NCR3LG1 NHERF2 NKD1 NLRC4 NPL NQO1 NQO2 NREP NT5E OGN OLFM4 ORM1 PAMR1 PCDH15 PCDH17 PDCD4 PDE3A PDE4D PDE5A PDE7B PDE8B PDLIM3 PGD PGM5 PHGDH PI15 PI16 PI3 PIEZO2 PIGW PIK3AP1 PITPNC1 PLA2G7 PLCB4 PLEKHH2 PLK2 PLPPR4 PLXNC1 PMEPA1 PODXL POSTN PRDM1 PREX2 PRICKLE2 PROK2 PSAT1 PSD3 PTCH2 PTCHD4 PTGDS PTX3 PYGL PYHIN1 QPCT RARRES2 RASGRP1 RBP1 RFTN2 RGS1 RGS13 RGS5 RGS7BP RHOJ RIMKLB RIPOR2 RNASE2 ROBO2 RORA RRAGD S100A12 S100A8 S100A9 SAA1 SAA2 SAMD4A SEC14L4 SELL SELP SEMA3D SEMA5A SERPINA3 SERPINB8 SERPINE2 SFN SFRP2 SFRP4 SFTPC SGIP1 SH2D1A SHMT2 SIGLEC10 SIGLEC14 SIGLEC9 SIRPB2 SLAMF8 SLC16A6 SLC18A2 SLC25A27 SLC36A1 SLC37A2 SLC6A9 SLC7A11 SLC7A7 SLCO4A1 SLFN12L SMPDL3A SOAT1 SOCS2 SOSTDC1 SPP1 SRXN1 SSPN STAB1 STAT4 STEAP3 SULF1 SULT1B1 SULT1C4 SYNPO2 SYTL3 TALDO1 TBX3 TBXAS1 TCN2 THEMIS THY1 TIMP1 TIMP4 TKT TLL1 TLR1 TLR2 TLR4 TLR6 TLR8 TM4SF19 TMEM45B TNFSF8 TNR TP53INP1 TPSAB1 TRAT1 TRPC6 TSHZ2 TXNRD1 UACA UPK3B VCAM1 VCAN VNN1 VNN2 VSIG4 WEE1 WIF1 XAF1 ZBTB20 ZFP36 ZFPM2 ZNF521
